Paper: PMC9569368 (part 2 of 3)
Source: Rummagene, which extracts columns of genes from supplementary tables. Genes are given as human symbols even where the study used another organism, and not in the table's order.

Column: 41419_2022_5314_MOESM4_ESM.xlsx-H3K27ac_Down_2-fold-Unnamed_10
Caption: their target genes that may be several to hundred kilobases or even megabases away [**4**]  Table S4
Genes (527): TGFB3, CDK15, BCL2, PHTF2, SERINC5, TMEM11, PDE10A, SPINK8, ZIC3, CHRFAM7A, AGFG1, POPDC2, DLC1, CPEB4, SCEL, NXPH1, SPATS1, PLCB4, C12orf75, ADCYAP1R1, DCLK1, TMC2, DYNC1I1, REV1, FRMD4A, MN1, LRRN3, CDC42EP2, ZFPM2, SS18, PTPRR, ARHGEF3, SHMT2, PRR5L, UPF1, ZNF621, CACNG4, ARHGAP15, CHGB, ACTC1, TSTD2, UBE2E1, ST6GAL1, ARID5B, EFNB1, ALOXE3, KIAA0586, PRL, NUDT2, RAB27A, DSCAML1, PXDNL, ASTN2, TMX1, LRATD1, TRERF1, STC2, NELL1, ZBTB20, PRMT6, GNG12, CYYR1, NTRK1, CEP85L, CACNA2D1, DCLK3, DNAJC1, ANK2, RASSF10, ANTXR2, LNPK, ZNF704, PAG1, SMYD2, LRCH1, TACC2, TES, MZT1, ZC3H11B, CENPW, SETBP1, MBL2, ATF7, BICD1, MSI2, NOP56, C12orf42, SEMA3E, BUB3, RNLS, OXCT1, ICA1, CNTN1, CAMKMT, IL7, IGFBPL1, SFMBT2, LUZP2, R3HDM2, ETV6, PDE7B, ELMO1, NEK11, SORL1, PARVB, CD36, SVIL, SLC37A3, NSRP1, PDZD2, AHCYL1, NDRG1, ITPR2, PALLD, PLD5, TLX3, DPYSL5, ESRRG, ALPK1, GAB2, CD180, ADAMTS3, TANC1, GPX5, SLF1, HMGCR, DDR2, GFRA3, TUBGCP3, FIBIN, DUSP6, NRSN1, IL26, SOX9, ZFR2, LUM, CNTN4, SCAND3, TAS2R1, PPIC, NEUROG2, TLE4, VSNL1, MT1HL1, ITM2C, RNF32, LRGUK, MALRD1, VGLL4, RGS13, TMEM176B, HS6ST2, LIMD2, CUL3, MYLIP, NFIB, LRRC43, CHRM2, TMEM163, PCBP3, FERMT2, C6, CDH17, HIPK2, CRACDL, SPMIP10, GLS, PCDH15, ERCC6L2, FAM171A1, NT5C1A, TMEM38B, BAMBI, SERPINI1, PACRG, GCH1, TRPS1, ANKRD7, KCTD1, SOX14, EPB41L4A, CDK6, PSMB7, CPNE8, HSD17B12, ICE1, USH2A, KIAA0825, TIAM1, SSUH2, KRR1, NOX3, CPQ, PDE4D, SEM1, RARB, ACOX2, BMP7, LRRC4C, SSX2IP, MARCHF3, KIF16B, EDN3, FBN1, SIPA1L1, FGGY, CNKSR3, FBLN2, PLAC1, LMBR1, TOP1, CACNG1, ACO1, SLC30A10, KIF26A, RALGPS1, MC4R, NOD1, SHQ1, SMPD3, AKAP13, SWAP70, RNF152, NEBL, DPYS, EPM2A, TMCO5A, OLIG3, BCAR1, CUX1, AKAP12, FGF18, SGSM1, POC5, SUSD4, FOXB1, CTNNBL1, IL12B, DBX1, ANKRD55, GATA2, SMYD3, RAPGEF4, PIK3R1, ADAMTS20, TFAP2B, GATA3, BMPR1B, MTSS1, NCF2, CGNL1, CIMIP6, SNAP91, CYRIA, NR5A2, GOLGA8B, PDLIM3, FHIT, NUDT12, PI15, CD200R1L, MAN2A1, AFF1, CBFA2T2, ZPLD1, MDFIC2, SDK2, CHN1, ANXA1, FAM204A, GRIA4, RNF34, HLCS, CRACD, H4C8, ZCCHC14, RAP2A, GHITM, TNFRSF19, RSU1, SLC35B3, ZNF804A, TRAF6, SATB1, PUM2, ZFP64, TNN, HIRA, GPD2, ETV5, ADGRB3, MYC, DOK5, RIMBP2, ARFGAP2, ATP2C1, CRY1, ETV1, TM4SF4, ZNF385D, PARVA, LSM5, NXPE2, NPFFR2, CHL1, NOC2L, TIAM2, CHCHD6, CREB5, CYB561, NPTX2, TMEM100, LMCD1, C9orf72, RUVBL1, NDST4, PDZRN3, ADAMTS6, ADGRB2, HGF, COBLL1, DKK2, CHRNA7, FOXP1, RERG, HK2, FAT3, SEMA3A, OSBPL9, FAM170B, ASAP1, OPRD1, GPC5, PAPPA, CBR4, ELOVL6, PPFIBP1, SORCS1, PRLHR, C7orf33, BTBD16, POU5F2, RBFOX2, ST3GAL6, LYZL1, SGCD, TET2, TOX2, SDK1, ERG28, ATG4C, C7, MMD, BCHE, NPY, SVOPL, HAND1, CRYGS, GRIK2, FOXC1, ZBBX, KCNIP4, B3GALT2, GABRR3, DST, BTN3A2, ABCC4, JPH2, HACE1, MICAL2, KLHL32, RNF150, MAP4K4, ZNF706, ISOC1, GNA12, ARHGAP6, MAST2, EDIL3, DENND1B, FLRT3, BAIAP2, MECOM, KCNJ1, SLC25A51, ZNF536, LINGO2, PPP3R1, LPAR1, OPRM1, ADAM12, PTCHD4, ATOH8, MAMDC2, TUBA3E, PTN, CYTH3, FGF14, CHD7, FAM53A, ESRRB, HDAC9, NOTCH2NLR, PAX2, ARRDC3, DNAJC6, KRTAP5-5, CRB1, SULF2, IFIT2, CFC1B, GALNT17, COL21A1, ADGRL2, MRPS28, LRP5, HHAT, TLE3, SORBS2, TCF7L2, KITLG, ITGB3, MAP2, GRK5, NHS, FYN, BBS9, IKZF2, JDP2, DAOA, PSAT1, PMFBP1, TMEM9, ST6GAL2, NEFL, STT3B, CPED1, SIPA1L2, SNRNP35, KLF12, PTPRC, TWIST1, FAM86B2, SUMF1, THY1, DPYSL3, CREB3L2, TBC1D5, PKHD1, TMOD3, TMEM108, VASH1, CYSTM1, RIMS2, DACH1, FSCN1, VWDE, TRIM2, NOL11, ARHGAP24, ANKRD29, NSUN3, CCDC68, LRP1B, RAB28, DNAH8, PROX1, RPS6KC1, TARS1, PCDH18, LARP1, SLC24A2, CDH7, ATP6V1G3, CIROZ, GNAQ, FAM76B, RAPGEF1, RIPOR3, ANG, NFASC, FREM1, ODF1, TRIB2, OTUD7A, IFI44L, SEMA3C, KANK4, VCAN, FAR2, SSH1, TUBG2, SPATA31A1, ROBO1, RERE, FBXL17, MTCL1, HAPLN1, RGS9, COL11A1, RXFP2, MAGI1, RHOB, C10orf53, ERC2, LRRC53, NCALD, KCNB1, KAT6B, SETMAR, KIAA1549, KCNAB1, RAB39A, OR4D9, ATOH1, ZMAT4, TRIM29, CDH2, ARPC3, NRCAM, TSPAN8, BAHCC1, ANO5, CNTNAP3, ARL14EP, CDC42EP3, TRIM36

Column: 41419_2022_5314_MOESM4_ESM.xlsx-H3K27ac_Down_2-fold-Unnamed_11
Caption: their target genes that may be several to hundred kilobases or even megabases away [**4**]  Table S4
Genes (529): NUDT12, PLD5, PPP3R1, DYNC1I1, KAT6B, CRACD, ESRRB, SCAND3, CHN1, HDAC9, HAPLN1, BTN3A2, SLC24A2, IGFBPL1, MT1HL1, ATOH8, ODF1, BAIAP2, FLRT3, NT5C1A, POPDC2, CNTN1, HACE1, NUDT2, MTCL1, KLF12, PRMT6, LMBR1, LRP1B, ADAM12, CNKSR3, PARVB, REV1, ZMAT4, PUM2, ARHGAP24, SVOPL, ACOX2, CYSTM1, SPMIP10, ZPLD1, HSD17B12, ANKRD55, RERE, FGGY, RXFP2, BMP7, COL21A1, CPED1, SCEL, ETV5, ERCC6L2, SHMT2, SPATA31A1, TNN, CHRFAM7A, CHRNA7, ANG, PPFIBP1, ARRDC3, AGFG1, DCLK1, AKAP12, TMEM100, RGS13, TCF7L2, KCNAB1, CACNA2D1, VGLL4, MICAL2, TRIM2, GHITM, R3HDM2, SERPINI1, C12orf42, DDR2, PTPRR, TMEM9, SHQ1, TAS2R1, LMCD1, SDK1, FAM204A, SERINC5, OR4D9, ANKRD29, PPIC, RIMBP2, NPY, PCBP3, TARS1, ATP2C1, NEK11, LRP5, RBFOX2, MAP4K4, TET2, SS18, C7, ETV6, SMYD3, ATG4C, RAB28, EDIL3, BTBD16, TMX1, ADGRB3, PSMB7, ATF7, NRSN1, CGNL1, TIAM2, PDZD2, TRERF1, EFNB1, RHOB, ZCCHC14, SLC30A10, KRR1, KIAA1549, NSRP1, NTRK1, MMD, NOL11, NEFL, MZT1, CACNG1, FBXL17, CREB5, IL7, PLCB4, TMCO5A, GRIK2, AFF1, PCDH18, MTSS1, TACC2, NOX3, THY1, SUMF1, SEMA3A, AHCYL1, FIBIN, TMC2, TOP1, DCLK3, NFASC, LUZP2, COBLL1, TMEM108, ZBBX, FOXP1, ANK2, ZBTB20, TUBA3E, TIAM1, ARPC3, EDN3, GNG12, ACO1, KIF26A, BCHE, ZNF385D, GLS, DACH1, KIAA0825, ZNF621, ATOH1, KCNB1, SDK2, DENND1B, HLCS, BCL2, GNAQ, SVIL, ANKRD7, ARFGAP2, ITPR2, ARHGAP15, IKZF2, TRIM29, BBS9, JDP2, MECOM, FYN, SEM1, LINGO2, BCAR1, KRTAP5-5, IFIT2, TRIM36, ADAMTS3, STT3B, CENPW, PKHD1, LSM5, AKAP13, PROX1, ROBO1, FAM170B, CYTH3, NDST4, CTNNBL1, SORL1, DST, MAN2A1, ALOXE3, FOXB1, PDE10A, SLC25A51, LRRC53, C10orf53, HGF, ADCYAP1R1, ATP6V1G3, RAP2A, ARHGAP6, USH2A, ZIC3, CIROZ, RIPOR3, NXPH1, UPF1, CDK15, OLIG3, SMYD2, MSI2, MAGI1, NOTCH2NLR, RGS9, PTN, SGCD, ZFPM2, SEMA3C, LRATD1, PI15, FRMD4A, PHTF2, LRGUK, GRIA4, DPYSL5, FERMT2, C9orf72, FSCN1, CUX1, GABRR3, NEBL, CRYGS, CFC1B, RIMS2, NHS, SLF1, PRLHR, RAPGEF1, TRAF6, CYB561, C7orf33, SFMBT2, RNF34, PAPPA, TRIB2, ESRRG, ANXA1, KITLG, MDFIC2, TM4SF4, ASAP1, KCTD1, LRRC4C, COL11A1, SEMA3E, PSAT1, ZNF704, TGFB3, NCF2, BUB3, TSPAN8, NOC2L, FBLN2, STC2, DNAJC1, HMGCR, HS6ST2, PDZRN3, ITGB3, JPH2, ZNF804A, MAP2, GAB2, TNFRSF19, SIPA1L1, NCALD, EPB41L4A, SOX14, FBN1, C6, FHIT, TWIST1, SGSM1, KANK4, RNF32, RSU1, GCH1, FAT3, HK2, DPYSL3, NPFFR2, SSX2IP, CD180, DLC1, PAG1, NOP56, PTCHD4, FAM53A, CPEB4, DAOA, LYZL1, BICD1, GNA12, TUBGCP3, PACRG, CDH2, TSTD2, PALLD, GATA2, CDH7, SORBS2, IL12B, B3GALT2, MAMDC2, RNF150, ICA1, CPQ, LRRC43, HHAT, CHD7, ST6GAL1, TES, CHGB, VCAN, ADGRL2, ETV1, BAMBI, NSUN3, LNPK, HIPK2, HIRA, NPTX2, RPS6KC1, KCNJ1, OTUD7A, LRCH1, LPAR1, BMPR1B, ERC2, TLE3, GPD2, FAM86B2, TRPS1, CRB1, TBC1D5, MBL2, RAB39A, CNTNAP3, PIK3R1, LIMD2, FOXC1, RUVBL1, TOX2, GOLGA8B, BAHCC1, OPRM1, TFAP2B, RFLNA, GATA3, TLX3, VWDE, CREB3L2, SLC37A3, FGF14, CDK6, LUM, SLC35B3, NRCAM, ARID5B, OSBPL9, CHRM2, CPNE8, TUBG2, ZFR2, PCDH15, SORCS1, SPATS1, ST3GAL6, NFIB, SATB1, RARB, FGF18, SUSD4, CDC42EP3, PRL, OPRD1, MAST2, PARVA, RNF152, SWAP70, ACTC1, MALRD1, ASTN2, DNAH8, UBE2E1, DKK2, ERG28, NR5A2, TMEM163, FAR2, ELOVL6, SETMAR, ZFHX3, CHL1, RERG, CAMKMT, IL26, SNRNP35, ELMO1, H4C8, ITM2C, TMEM38B, TMEM176B, SMPD3, NOD1, HAND1, POU5F2, KIAA0586, CEP85L, PLAC1, CYRIA, CRACDL, RALGPS1, PDLIM3, ANTXR2, ZNF536, MC4R, CD200R1L, MYLIP, SOX9, MN1, NELL1, CBFA2T2, DPYS, SULF2, FREM1, TMOD3, ADGRB2, OXCT1, RAPGEF4, RNLS, SSUH2, ZC3H11B, POC5, GPX5, CYYR1, ISOC1, ZNF706, VASH1, FAM76B, ZFP64, CACNG4, FAM171A1, SIPA1L2, ARL14EP, NXPE2, NDRG1, ST6GAL2, PDE7B, KCNIP4, GRK5, EPM2A, KIF16B, DNAJC6, VSNL1, MYC, DSCAML1, PXDNL, DOK5, NEUROG2, PDE4D, ICE1, ADAMTS20, CD36, ADAMTS6, CRY1, PRR5L, GALNT17, GFRA3, RASSF10, CBR4, CNTN4, SNAP91, RAB27A, ALPK1, CUL3, IFI44L, DBX1, SETBP1, CCDC68, ABCC4, ARHGEF3, PMFBP1, CDC42EP2, CHCHD6, SPINK8, TMEM11, CD8B2, KLHL32, ANO5, GPC5, CIMIP6, C12orf75, PTPRC, PAX2, DUSP6, CDH17, SSH1, TANC1, TLE4, LRRN3, LARP1, MRPS28

Column: 41419_2022_5314_MOESM3_ESM.xlsx-Directly_activated_1_5-fold-Unnamed_14
Caption: with 598 genes were bound and transcriptionally upregulated by CASZ1b (Fig. 5A, Supplementary Table **3**)  Table S3
Genes (571): COL2A1, CCDC102B, TMEM120A, ACTN1, ANKK1, PGBD5, KLHL6, CHRM1, RGMB, RASD2, SPRY2, EPHA8, SUSD2, CDH22, GPBAR1, CEBPD, DTX1, APCDD1L, TMEM45A, TBX3, EPOR, SPRED2, SV2C, SHB, DRC9, CEP63, SLC6A17, PPP1R12B, TMPRSS5, FGGY, RGS5, MSX2, LACTB, GPR137C, RAB30, ALPK2, PLEKHG2, SOX6, ADAM11, TP53INP2, SGCE, SLC9A1, DAND5, CD9, SH3PXD2A, GPER1, EPB41L4B, BCAR3, FRAS1, PYROXD1, EFHC1, CHST2, KIF5C, MYO1B, SLC18A2, FAM171B, LZTS1, ABCA1, FRMD3, MVK, ZNF184, SH2B3, CFAP221, FAM219A, MAFB, ULK4, DERA, B3GNT2, GABRP, PRICKLE2, CCDC33, GAL, LMO7, CHST1, TESC, CCNK, CLDN19, NCKAP5, SRCIN1, S100A2, TOM1L1, KLHL24, KCNJ12, TTL, DRD2, SLC16A12, SPSB4, MDGA1, OLFML2A, TCF7, SPTBN5, TBX4, PLPP5, PKD1L1, GAP43, LRRC32, CCDC88C, TRIM62, PPFIBP2, IFNGR1, FAM47E, TULP4, CARF, PLEKHO2, PBX3, KCTD16, ADRA2A, CSRNP1, TPM1, ICA1L, L1CAM, NAV1, LYPD1, TMEM119, NAV2, IRS2, IGSF9B, C1QL1, TTC12, ZFPM1, TPBG, ACE, TNFRSF19, CSF1R, PRSS56, ENOX1, AUTS2, PAFAH2, HEG1, NTRK1, FAM78B, GINS4, P4HA2, XYLT1, PRLHR, TSPAN18, RUNX1T1, SHISA4, KIAA1217, HRK, PPP2R2B, CPA1, SLC6A2, ANKRD55, INMT, CDH11, ITGA9, VSTM2L, PRIMA1, SYNPO, CLIP4, CYB561, ARHGAP22, SMPD3, ENC1, TMEM220, VWF, SRRM3, STRA6, RFTN1, PFKP, ARL4C, THSD7A, HECW2, CHRNA3, SLC23A2, TIMP3, SCARA3, HOPX, ADAMTS9, EAF1, ZBTB7C, LTBP2, SHF, SEMA6D, PCDHAC2, SGK2, DGKG, EFCAB11, EFR3A, CORO6, CNNM3, COLQ, FGF1, MAP6, CALM2, ALDOC, FSTL4, FHOD3, RAPGEF3, GCOM1, TRIL, FAM181B, KCNK9, MMP28, CD38, DISC1, CILP2, JPH3, RAPH1, COLEC11, TPPP3, DIXDC1, ARHGAP23, SEMA5B, NRP1, BDKRB2, DCUN1D2, JAKMIP1, PLEKHA2, ELOVL6, PRF1, NEK11, RET, MITF, SIPA1L2, IL11RA, PTPRO, HIVEP2, ZBTB20, S100A3, TRIOBP, PDE3A, GFRA1, LEFTY2, SHC1, PTCH1, ITGA4, SYT7, LHFPL3, CRABP2, SOAT2, PLXDC1, SSBP3, SNX10, JARID2, LCP1, SLC7A1, TNNT2, NR4A3, RD3, TRABD2B, ABCC8, IRF2BP2, COL6A6, ROBO2, CCDC3, WFS1, ZFP90, TGM2, GFRA2, PIERCE2, PLEKHA6, EGR1, KIF26B, UNC13D, KCNK3, SCN5A, BNC2, LRFN2, THSD7B, ETS1, ZMIZ1, ARRB1, MSRB3, PTPN7, HEXIM1, PROCR, SLC6A5, TNS1, PRKCE, RIMBP2, HS6ST1, RGMA, ALDH1A3, ARK2C, AGT, TTC39A, VSTM2A, S100A11, SCN10A, EYA1, ABHD12, VIPR2, CPEB4, MCC, BATF3, MAP1B, IGFBP2, BACH2, PDE11A, GPR37L1, HPCAL1, PHOX2A, EDEM1, GPR176, ITGB5, TRPV2, HAND1, FAM167A, ID2, OLFML3, SCHIP1, SCG3, KCNIP1, LAMB3, WIPF1, LRRC4, FAM222A, SLC7A14, ADAMTS17, HIVEP3, RSPO1, BTD, STAC, KCNH6, VIPR1, ZFHX4, MYLK, STK17A, ARHGEF9, CORO2A, SNCG, CLSTN2, SEC63, USP31, CNTFR, POU3F2, B3GALT5, PLXNA2, LITAF, TRIM8, RACGAP1, TIAM2, TAB2, NRG2, AMN1, SDK1, ZNF423, REEP1, PRSS23, KLHL29, LRRC10B, MPC1, ADAMTS12, LHPP, EEIG2, CGNL1, SEMA4D, RGS9, ANK1, RAMP1, STXBP5, PLCB2, EML6, PKDCC, VASH1, UNC119, ATF3, UBASH3B, MAN1C1, EBF1, CASZ1, AQP1, GATA4, CREB5, HSPA12A, DOK4, NRP2, ABLIM3, MAST4, ST6GAL1, TMEM229B, ELAVL4, ASAP2, CMPK2, PLEKHA7, SENP8, CYB5A, ARL4D, RUMY4, SLC25A12, SH3BP5, RBPMS, RHOU, ARHGAP29, DRC8, LRRC63, NCAM1, P2RY6, RBFOX1, PRSS3, GNG3, DBH, TENM4, SLC44A5, HUNK, ACVRL1, SAMD4A, GATAD2B, EPAS1, KMT2E, HTR3A, CCNJL, KNL1, SLC18A1, C11orf21, KCNC4, PPIC, NEDD9, MYLK3, BRD4, GLIS1, DLGAP4, CD44, CHST15, GDF10, ADAMTS14, ATP6V1B2, DYSF, SHISA5, TMEM63A, CCBE1, LRRC2, AFAP1L1, MAN1A1, GALNT18, CMIP, COL27A1, ARSB, CHST11, FIGN, ALK, PGM2L1, SIK2, PALMD, TSPAN15, SLC10A4, ADARB1, ALS2CL, GBA1, LPIN1, SPOCK1, TYRO3, C14orf132, LMBRD1, PPM1M, FAM163A, FOXO1, EVPL, DGKI, SFRP5, CDC14A, TOM1L2, PSD2, PANK3, NRG1, IKBKE, SCD5, DNAH7, TNS3, DKK3, AQP6, ETV5, ADRB2, PDGFRB, CCDC152, MCF2L2, SSH2, ITPR3, ARVCF, KCNK6, CNTLN, GPR39, GDPD5, ATP2B4, ADD3, LRRTM1, VEGFA, KDM4C, PLXNA4, EZR, FAIM2, SH3TC2, ZNF486, PAQR8, SFRP1, DDC, NHSL3, AMPD3, ANXA2, KALRN, SH3RF3, KCNG1, COLEC12, KLHDC8A, UGP2, RIMS3, NRXN2, SYT2, RND3, TPBGL, PRRT4, ISLR, FAM89A, ARPC1B, PCDH1, CILP, APOA1, RBM20, GGTA1, RBP3, PTPRM, PTPRJ, MMAB, OAS1, CHST12, CMKLR1, MGST2, CTSL, TLN2, GPAT2, ETS2, PAQR6, SH2D3C, LDLRAD4, RORC, ANGPTL2, AFAP1L2, CHRNB4, CHRNA9, C11orf96, CRABP1, GNG8, SLIT3, LHFPL2, GNG12, HTR3B, SRC, NANOS1, CORO1A, CAPN5, PPFIA4, EML1, LPCAT2, CACNA1D, NEK10, CNTN2, RGS4, RUBCNL, NOL4L, APH1B, SPOCK2, STUM, ADCY5, KIF13B, KRT19, PAN2, DCLK3, NGFR, PCDH7, MYH15, IGSF3, ZEB2, PFN4, RPH3A, NMNAT3, KLF6, DAPK2, ADRA2B, HS3ST2

Column: 41419_2022_5314_MOESM3_ESM.xlsx-Directly_activated_1_5-fold-Unnamed_15
Caption: with 598 genes were bound and transcriptionally upregulated by CASZ1b (Fig. 5A, Supplementary Table **3**)  Table S3
Genes (572): CPEB4, TSPAN18, SPOCK2, AMPD3, ZNF184, CORO2A, LYPD1, PRICKLE2, TNS3, PLEKHG2, VEGFA, PANK3, DRC8, MITF, POU3F2, PRKCE, GPR176, MYLK3, PDE3A, LCP1, CD38, ABHD12, ZMIZ1, RND3, NRG2, PFKP, ZFPM1, STUM, CDC14A, PLPP5, ANK1, SLC44A5, KRT19, NCKAP5, NRP1, PTPRM, SPTBN5, PLXNA2, CD44, EPB41L4B, CCDC88C, KCNK9, GINS4, CRABP1, LEFTY2, SLC25A12, TRIL, TNNT2, PRSS56, CCDC102B, HTR3B, DBH, KCTD16, NMNAT3, CRABP2, ITGA9, PPM1M, ZNF486, ABCA1, DRD2, SEMA5B, MSRB3, PAQR8, GDPD5, PAFAH2, KIF13B, PFN4, MAP1B, COLQ, CHST11, ABCC8, SPRED2, STXBP5, C14orf132, LRFN2, ARPC1B, KDM4C, SHISA4, RPH3A, UNC119, SOX6, CACNA1D, APOA1, IRF2BP2, CSF1R, MVK, CCNJL, RGS4, APH1B, PAQR6, HRK, LAMB3, TPPP3, EYA1, TTC12, LMO7, HS6ST1, GATAD2B, NEK11, FIGN, TMEM220, EZR, ALS2CL, STRA6, CYB561, RACGAP1, ANKK1, SPSB4, COL2A1, EEIG2, EPOR, RIMBP2, MAN1C1, RFTN1, TAB2, HEXIM1, RAMP1, RGMA, ROBO2, CNTLN, SLC7A14, AQP6, TULP4, GPAT2, TSPAN15, ARVCF, TRIOBP, EFR3A, FGF1, THSD7B, TTC39A, KLHL29, NHSL3, CFAP221, PCDHAC2, WDFY4, IGFBP2, REEP1, ARHGAP29, SSBP3, SLC6A2, TP53INP2, HEG1, SH3PXD2A, MAP6, NGFR, VSTM2L, CHST12, BACH2, AQP1, RIMS3, ETV5, PLEKHA7, EPHA8, NTRK1, NAV1, TIAM2, RGS5, PRIMA1, RBFOX1, P2RY6, GNG8, AMN1, HOPX, SH3RF3, SAMD4A, ADAMTS14, ITGA4, TNFRSF19, ETS1, ANXA2, PTPRJ, ADRB2, LRRTM1, TBX3, SRC, VIPR1, FAM171B, JPH3, DGKG, NR4A3, ST6GAL1, CPA1, GDF10, GPR37L1, TMEM119, EML1, ADD3, RBP3, SCG3, INMT, RGMB, ARL4D, SLIT3, SOAT2, FRMD3, CMKLR1, GAL, ATP2B4, CASZ1, CHRNB4, TRIM62, LPCAT2, DLGAP4, CHST2, PRSS23, CHRNA9, SFRP1, KALRN, TMEM63A, GABRP, SH2B3, SLC10A4, ENC1, CORO1A, SYT7, RBPMS, XYLT1, COLEC12, PIERCE2, IRS2, SLC9A1, DDC, CEBPD, PSD2, DCLK3, ZEB2, CILP2, BNC2, MYO1B, JAKMIP1, SGCE, SCD5, LRRC4, CILP, CLIP4, ITPR3, CHST15, MAN1A1, SMPD3, IFNGR1, RSPO1, PYROXD1, PHOX2A, RD3, DERA, SYNPO, MYH15, CMIP, NEDD9, SFRP5, PLXNA4, SHF, TMEM45A, VWF, EFCAB11, PGBD5, VIPR2, AGT, ALPK2, PDE11A, FAM78B, MGST2, EBF1, PBX3, SEMA4D, SLC16A12, GATA4, ANKRD55, FAM47E, EDEM1, KCNG1, PGM2L1, CHST1, ACTN1, SIK2, FAM163A, S100A3, IGSF3, ALDH1A3, PPP2R2B, ARRB1, SH3BP5, NANOS1, OLFML3, PPIC, SRRM3, RAPH1, SEMA6D, ETS2, KLHDC8A, FGGY, FHOD3, EML6, MMAB, TBX4, ELAVL4, SLC18A1, AFAP1L2, CCDC152, ICA1L, SLC18A2, KLHL24, SIPA1L2, ID2, TRABD2B, BCAR3, EFHC1, CCNK, HIVEP3, GLIS1, CNTN2, RORC, DRC9, GCOM1, SHISA5, SNX10, CDH11, CNTFR, SHC1, RUMY4, ADARB1, ALDOC, L1CAM, NAV2, PAN2, BATF3, ZFHX4, DNAH7, CD9, LMBRD1, WFS1, LPIN1, S100A11, PROCR, TIMP3, SPRY2, PDGFRB, TRIM8, CCDC33, GPER1, CORO6, BDKRB2, PRLHR, CGNL1, GNG3, RHOU, CCDC3, ABLIM3, LZTS1, TESC, PCDH1, ADAMTS12, CEP63, AFAP1L1, ENOX1, LRRC63, RUNX1T1, GFRA1, ALK, GNG12, SPOCK1, ZBTB20, DKK3, TGM2, THSD7A, TMPRSS5, LDLRAD4, LHFPL2, C11orf96, STAC, TENM4, BRD4, LHFPL3, ZBTB7C, B3GNT2, FRAS1, ADAMTS17, WIPF1, B3GALT5, NRG1, KCNJ12, MPC1, BTD, ARK2C, TOM1L2, CYB5A, GGTA1, ARHGEF9, OAS1, PPFIBP2, KIF5C, SYT2, HIVEP2, PLEKHA2, KLHL6, ACVRL1, HPCAL1, HS3ST2, UBASH3B, TLN2, NEK10, IKBKE, PALMD, SCN5A, PTCH1, DAND5, TPBGL, UGP2, S100A2, SHB, SLC6A17, STK17A, DISC1, PLEKHO2, MSX2, ADAM11, MCC, MAFB, CDH22, JARID2, CNNM3, MDGA1, CALM2, NRP2, VSTM2A, HTR3A, MAST4, TTL, ACE, NRXN2, ATP6V1B2, ELOVL6, SDK1, PKD1L1, RASD2, EPAS1, CCBE1, SH2D3C, LACTB, CLSTN2, SUSD2, PLCB2, FAM181B, ARHGAP22, SCHIP1, COLEC11, LRRC2, SEC63, NOL4L, HECW2, USP31, SLC23A2, SGK2, GFRA2, GAP43, TYRO3, SCN10A, SLC6A5, IL11RA, LTBP2, PCDH7, TMEM229B, COL6A6, IGSF9B, KLF6, RAB30, FAM167A, RET, ARSB, EVPL, OLFML2A, ADRA2B, TPBG, AUTS2, EAF1, PLEKHA6, ITGB5, PKDCC, CTSL, RUBCNL, TNS1, C11orf21, HUNK, GPR137C, TMEM120A, APCDD1L, MMP28, CHRNA3, SNCG, ATF3, P4HA2, HAND1, CMPK2, SH3TC2, SSH2, NCAM1, CAPN5, LITAF, MYLK, PLXDC1, HSPA12A, EGR1, ARHGAP23, KCNK3, VASH1, TRPV2, FAM219A, GPBAR1, ADRA2A, GALNT18, FSTL4, KMT2E, FAIM2, CREB5, DAPK2, COL27A1, CHRM1, TCF7, PRF1, ZNF423, ANGPTL2, KCNH6, ASAP2, PPFIA4, CARF, ARL4C, SENP8, DCUN1D2, ISLR, LHPP, TPM1, LRRC10B, GPR39, DYSF, ULK4, UNC13D, DIXDC1, DTX1, CLDN19, KCNIP1, PRRT4, RGS9, KNL1, PRSS3, TOM1L1, C1QL1, GBA1, FOXO1, SRCIN1, FAM89A, SLC7A1, CSRNP1, RAPGEF3, KCNC4, LRRC32, SV2C, ZFP90, PPP1R12B, DOK4, DGKI, PTPN7, PTPRO, MCF2L2, KIAA1217, KIF26B, ADAMTS9, KCNK6, RBM20, SCARA3, ADCY5, FAM222A

Column: 41419_2022_5314_MOESM3_ESM.xlsx-Directly_repressed_1_5-fold-Unnamed_14
Caption: with 598 genes were bound and transcriptionally upregulated by CASZ1b (Fig. 5A, Supplementary Table **3**)  Table S3
Genes (385): TSPAN11, FBLN2, DPYSL3, PHLDA1, NEUROG2, RPL29, GULP1, SATB1, TLE3, TOX, TMOD1, WDR36, SHMT2, TANC1, PDGFRL, PALLD, LIN28B, ZNRF3, CC2D2A, ERBB4, COL4A1, CPED1, LUZP2, DGKB, CMTM4, ID3, EFNB1, GATA3, CACNA2D1, B3GALT2, RNF150, KITLG, IRF2BPL, LINGO2, BAHCC1, AMPD2, PTPRR, METRNL, SLF1, ARB2A, NPM1, OAF, FRMD6, KIAA0825, NME1-NME2, WDR77, KCNAB1, CNTN4, SH3BGRL, CNKSR3, CBX6, FGD4, EDNRA, NHS, PLD6, DUSP7, DUSP6, SSNA1, PCDH9, ANKRD29, CADM2, DSEL, SCG2, BTBD3, TGFB3, EPHB4, DCN, FMNL2, CBFA2T2, PPP1R3B, ADGRL2, DTNA, PARVB, HSPB1, TCF12, LPAR3, NID1, GNG2, CPS1, TRIB2, PI15, RAB11FIP2, CCDC80, ADCYAP1R1, SHOX2, DPYD, SLC16A10, CDH7, FREM1, ARID5B, SMAD9, NT5E, IGFBP4, CACNB2, TSHZ2, NR2F1, PCOLCE, FLRT1, ST3GAL6, SLC8A1, MAPRE2, NELL1, TEAD1, NECTIN1, DKK2, MEF2C, CPE, RERG, FREM2, TMA16, MREG, BTN3A2, EPHA6, LPAR1, AAAS, SYT1, PLCXD3, TMEM38B, GLCCI1, SEMA3A, BCAT1, UHRF1, NRCAM, ICA1, SIPA1L1, SEMA3C, ZNF385D, TMTC2, ADGRB3, DUS3L, VASH2, SERINC5, ARHGEF28, DAAM2, SHD, ANK3, NTNG1, SMKR1, SDC3, PCDH18, MRPS12, KIF26A, CDK6, HSPG2, NEGR1, NCOA7, GPRC5C, AK5, CAMK4, OPRD1, GATA2, AKAP12, PKIA, IPO4, LUM, GAREM1, SOX2, TTC39C, RGS2, LANCL2, TMEM100, ERO1A, PDE7B, CNTN1, PXDNL, CHGB, ABTB3, PTN, ARRDC3, PDE4D, ASIC4, SKP2, SOX4, PTCHD4, CCSER1, RHOF, KAT6B, TRIM29, SCN3A, PUM3, PRLR, PLD5, GNG11, TNPO1, PTGER2, SLC16A9, TMEM108, LRRN3, TES, OPRM1, ZFPM2, ENO1, SIX6, FLRT3, CLMP, H2AC21, SPATA13, NPTX2, PIK3R3, DDR2, BMPR1B, PDE4B, SHC3, DCX, GRID1, SCN9A, WDR5, FRMD4A, KIT, DACH1, HS6ST2, TWIST1, PLPP3, ABCA12, ADAMTS3, IL7, TOB1, TRPS1, CEP85L, ESRRG, ABCD2, LGR5, NETO2, GRIA4, KLHL13, TDRD3, NDRG1, MTCL1, HGF, CHRM2, IGFBPL1, HDAC9, STOX2, RNF152, RBMS1, PREX1, RRAS2, DENND2B, ZNF76, MEIS2, SLC6A15, ADAMTSL2, AFAP1, GALNT14, GFRA3, BAMBI, BCL2, RRBP1, OLFM3, CENPX, NBEA, PPFIBP1, ADGRB2, MAB21L1, DEPTOR, AKAP6, RPS12, H4C3, CA10, GPR22, ISL1, TSPAN7, PFKFB3, LARGE2, ST3GAL1, NT5C1A, ADAM12, ANK2, ZNF214, TFDP2, FGF14, HTR1E, IRF6, FAM53A, VCAN, KIZ, JAG1, PNP, CACNG4, ZNF804A, ING3, SPOCK3, MAP7, PPIF, ISOC1, FBN1, CDH2, IGSF1, ZNF536, NRXN1, NEFM, ELMO1, NEBL, RASL11B, EXPH5, RAB27A, MRPL35, WNT16, PEG10, SH3D19, B3GNT5, BAIAP2, ATP2B1, SMARCA2, PAPPA, LRP5, MYC, RXRA, DOCK10, BCHE, MXI1, KHDRBS3, P4HA1, SNAP91, AIF1L, EXOSC7, PPM1L, H4C15, PODXL, CRY1, VSNL1, LEPR, HSPH1, C7, ARC, SORBS2, BICD1, NR3C1, H4C14, SOX9, DENND2A, MFHAS1, FAT4, PROX1, COL9A3, GRK5, VSTM4, HK2, MTUS1, DLC1, MAP3K1, EDIL3, NXPH1, STC2, SDC2, CACNA2D2, FGL1, ALPK1, SLC24A2, BCL11A, KAZALD1, PTEN, CHN1, KCNH2, NOC2L, LAMB1, CRACD, BZW2, NFATC4, PRKAR2B, EPHB3, RASA3, PEF1, GRWD1, ARSJ, AKAP13, SLC19A1, CDCA4, NLGN1, BAZ1A, STMN2, WASF3, ADAMTS1, GPC3, RAPGEF4, ANTXR2, WDR74, ATP1B1, ETV1, MRPL30, IGFBP3, SGSM1, PARP1, SLCO4A1, CX3CL1

Column: 41419_2022_5314_MOESM3_ESM.xlsx-Directly_repressed_1_5-fold-Unnamed_15
Caption: with 598 genes were bound and transcriptionally upregulated by CASZ1b (Fig. 5A, Supplementary Table **3**)  Table S3
Genes (387): PDE10A, PAPPA, NDRG1, IGFBP4, AKAP12, IGSF1, LGR5, LAMB1, ST3GAL1, STC2, ABCD2, MTCL1, DLC1, SPOCK3, ADAMTS3, ARC, DAAM2, PARP1, STOX2, RHOF, ST3GAL6, IRF2BPL, CX3CL1, GPRC5C, NID1, FGF14, CCDC80, WNT16, CPS1, PLPP3, SLCO4A1, PHLDA1, HSPG2, NHS, EPHB3, DUS3L, PLD6, ADCYAP1R1, CADM2, ZNF536, VASH2, CACNA2D2, PRLR, SIX6, CLMP, PEG10, PROX1, FAT4, SKP2, FBLN2, CACNB2, TMTC2, SLC16A10, SMARCA2, FLRT1, ARSJ, TRIM29, ALPK1, BCAT1, GRWD1, NME1-NME2, ANKRD29, TNPO1, TLE3, CCSER1, MAB21L1, P4HA1, VSTM4, SHD, RASL11B, GAREM1, H4C14, PPM1L, SHC3, STMN2, FAM53A, PFKFB3, DEPTOR, NR2F1, ABCA12, SMAD9, HSPB1, KAT6B, DUSP7, FLRT3, SEMA3A, MRPL30, SHOX2, GNG11, CDH7, NR3C1, LEPR, CRACD, CPED1, EXPH5, NPM1, PI15, TOX, GULP1, SOX2, CDH2, GALNT14, ANK2, NPTX2, ESRRG, PXDNL, SLC8A1, COL9A3, GNG2, HDAC9, DTNA, MRPS12, METRNL, CRY1, VCAN, CHN1, NEGR1, HS6ST2, NELL1, GPC3, NT5C1A, ENO1, TDRD3, AK5, ATP1B1, MEF2C, AIF1L, CACNG4, NETO2, CACNA2D1, BCHE, HSPH1, CENPX, ERBB4, MREG, TSHZ2, GPR22, KLHL13, MAP3K1, AAAS, KIF26A, NECTIN1, LINGO2, NRCAM, NFATC4, RAPGEF4, MEIS2, SCG2, ZNF385D, OPRM1, KIZ, PLCXD3, DSEL, TES, DPYSL3, RRAS2, CMTM4, ISOC1, IGFBP3, RERG, MXI1, TSPAN7, MTUS1, ICA1, PCDH9, AFAP1, NCOA7, HK2, IRF6, RPS12, RAB11FIP2, SCN3A, NT5E, ATP2B1, SORBS2, BAIAP2, GATA2, PNP, PCDH18, TANC1, OPRD1, EPHA6, KCNH2, TMEM108, PUM3, GLCCI1, RNF152, AMPD2, FREM2, IL7, SCN9A, ZNRF3, LUZP2, OAF, NOC2L, ZFPM2, CHRM2, LUM, ING3, PPFIBP1, GRIA4, MFHAS1, EDIL3, PTCHD4, DCX, IGFBPL1, SDC2, HTR1E, PTEN, MICAL2, ASIC4, SIPA1L1, PDGFRL, TGFB3, PDE4D, SERINC5, CBX6, RAB27A, RNF150, ARHGEF28, TMEM100, BZW2, ELMO1, NTNG1, SHMT2, BCL11A, CEP85L, KAZALD1, SH3BGRL, MYC, CNTN4, KIAA0825, TCF12, KHDRBS3, LRRN3, NRXN1, CPE, PREX1, EPHB4, MAP7, WDR5, TWIST1, PARVB, SH3D19, TRPS1, PTN, ZNF76, BAMBI, PDE7B, DOCK10, PALLD, PTPRR, FRMD6, IPO4, HGF, PTGER2, ARB2A, FRMD4A, ARRDC3, CDK6, SLC16A9, BTBD3, EXOSC7, SOX4, WASF3, TRIB2, PRKAR2B, LIN28B, TMOD1, TFDP2, ZNF214, KIT, SGSM1, EDNRA, AKAP6, GATA3, TMEM38B, DENND2A, SEMA3C, WDR77, ID3, PODXL, EFNB1, SLC24A2, NEBL, LANCL2, ADAM12, SATB1, CNTN1, BMPR1B, TEAD1, B3GNT5, ARID5B, RBMS1, ANK3, UHRF1, C7, DDR2, SDC3, ABTB3, MAPRE2, PPIF, TOB1, KCNAB1, ADAMTSL2, ADGRB2, ETV1, DKK2, GRK5, ISL1, KITLG, PPP1R3B, NLGN1, SSNA1, LPAR3, ADGRB3, TTC39C, BCL2, SLC6A15, ANTXR2, RASA3, RGS2, RRBP1, WDR36, FREM1, TSPAN11, DPYD, PIK3R3, MRPL35, BICD1, BAZ1A, PKIA, ADAMTS1, SPATA13, LRP5, SMKR1, CHGB, ADGRL2, SLC19A1, LARGE2, COL4A1, DGKB, WDR74, DUSP6, PEF1, SNAP91, FMNL2, SLF1, RPL29, GRID1, GFRA3, B3GALT2, NEUROG2, NEFM, H2AC21, RXRA, LPAR1, CDCA4, BAHCC1, ERO1A, JAG1, CBFA2T2, BTN3A2, CAMK4, VSNL1, DENND2B, CC2D2A, PDE4B, FGL1, DCN, CA10, FBN1, TMA16, H4C3, OLFM3, ZNF804A, PLD5, NBEA, H4C15, CNKSR3, NXPH1, SOX9, SYT1, DACH1, PCOLCE, AKAP13, FGD4

Column: 41419_2022_5314_MOESM2_ESM.xlsx-Tet--Unnamed_14
Caption: of cellular levels of CASZ1 affects the epigenome, we performed ChIP-seq experiments using anti-CASZ1, H3K**2**  Table S2
Genes (369): EPHB4, CDC27, CDK6, PCLO, CHRM2, RAPGEF5, SPTSSA, TNR, NFIB, TMOD1, MARCHF3, ADRA2A, ESRRB, CNTNAP5, UBE2T, ADD3, PLD5, ARSA, HHLA2, ETV1, NBPF20, CBLB, BICD1, POU3F2, CPB1, RGS1, PIK3R1, PDE4D, H2BC11, CTNNB1, CCSER2, CADPS, SOX14, MPDZ, LMBRD1, STEAP1B, PDZRN3, CHRFAM7A, ITGA9, TBL1X, VAPB, PHACTR1, FGGY, ADGRF1, PIK3CG, QDPR, STRA8, FRG2B, TLX3, DENND1B, SEMA6A, H4C8, ZFPM2, LPIN1, FOXP1, TMEM100, DGKI, ST6GALNAC5, THSD7B, TOM1L1, MC4R, SUGCT, TBX4, NUFIP1, SCAND3, POM121L12, DDX18, NXPH1, COX7A2L, IGFBPL1, RBFOX2, BNC2, PLB1, STAC, GPR151, DPP6, TSHZ2, VAV3, CREB3L2, ICE1, GSDME, CPNE3, DPYSL3, ZNF608, TGFB3, GRAPL, CCDC190, CHD7, THSD7A, BDH1, PLXNA2, PRRT4, SPRY3, SLC35B4, GAP43, CNTN5, CCBE1, EPAS1, PROX2, OLIG3, CD180, SEMA6D, LYNX1, XKR9, SEM1, ANKRD30BL, DAOA, PHOX2A, PRLHR, OPRM1, IGFBP5, PTEN, CWH43, FAM107B, PPIAL4E, SLITRK6, CBFA2T2, AFF3, VEZF1, TPBGL, PSD3, GPAM, WNT5A, PROX1, DCLK1, MAP9, IL17RD, RAB28, BORA, ATOH1, TBC1D2, UBE2U, RNF187, ADGB, SOX2, KIAA1549, TRPS1, TARBP1, ZNF717, KIAA2012, RAMP3, CCDC158, LDB2, BTRC, CTNNA2, TES, ANKH, APP, DLC1, FHIP1A, ZNF704, PTCHD4, YIPF5, AGTR1, PI4K2A, CIMIP6, NOTCH2, TRIM55, MRAP2, NUP42, SOX6, KIF26B, APH1B, MTR, CNTN4, CLIP4, ZNF322, EFNA5, MYH15, FMN2, MAML3, LARS2, EYA1, ELAVL4, FSTL4, SNTB1, ZNF184, EOMES, LRRN3, PXDNL, SVIL, BMPR1B, PBX3, ZNF462, SHOX2, TUBGCP3, CES5A, GALNT17, COLQ, RBMS3, CADM1, TTC8, RAG2, LUZP2, SLC4A8, NABP1, LRMDA, FRAS1, HK2, JARID2, FAM133B, HAS2, TANC2, FOXC1, MBL2, RAPGEF2, CAST, NFASC, MYH10, ISL1, BIRC3, PALLD, C1orf87, MAP2, RAD51AP2, LIMD2, CDH20, TMEM106B, GMDS, SEMA3A, RNF19B, MTUS2, SUSD4, GMPR, GPATCH4, WDR74, TGM2, NR5A2, DTNBP1, EGFR, TENM4, ASAP1, ITM2B, GADD45A, JDP2, CFAP126, CGNL1, PARP12, TACC2, ANKRD29, TWIST1, BMP7, AGO1, MYNN, SLC9C1, MTCL1, BZW2, HHAT, IGF2BP3, ESRRG, CLASP2, ARHGAP22, ID2, MIS18A, CDCA7L, ICOS, ANK3, SSH2, SRRM4, NR1D2, SSUH2, SH3TC2, GPC5, PPP2R1B, RIMS2, CNTN6, SERP2, VIPR2, DGKB, CDH11, WDR45B, RASEF, ITPR1, SMYD3, AUTS2, BCKDHB, MAP10, PSAT1, ROBO2, TECTA, ATP6V1G3, CNKSR3, BCL9L, GPATCH2, SSBP2, PDGFRA, PAMR1, C7orf33, PDE10A, TSN, RPH3A, SORBS2, TBC1D2B, PGRMC2, TCF12, FAM78B, NRSN1, KIZ, ART1, TPO, FAM91A1, SACK1D, CHRNA1, STK24, RPS6KA3, CACNG1, LIMCH1, PACRG, PPIAL4F, USH2A, MYLIP, TANC1, GFRA1, FOXB1, PTPRM, CREB5, UBE2E1, TNFRSF19, POFUT3, SPARCL1, PRCC, RORC, SLC8A1, RAB3GAP2, NEBL, OMA1, VLDLR, TNRC18, THBS2, SLC10A7, EAPP, FNIP2, LMBR1, ICA1, SERPINE2, TLE4, DUSP6, ERC2, C1orf21, MTUS1, TRERF1, PRICKLE2, FAR2, FBP2, HDAC9, NIPSNAP3B, CACNA2D1, PDE3A, RUMY4, CYYR1, ERLIN1, EIF5B, ASTN2, SMPD3, KLHL13, ZNF618, PWP1, MAB21L2, CCSER1, SNX3, CEP63, NHS, LRRC8C, SDK1, MSI2, CTNNBL1, PLPPR4, FGL1, IMMP2L

Column: 41419_2022_5314_MOESM2_ESM.xlsx-Tet--Unnamed_15
Caption: of cellular levels of CASZ1 affects the epigenome, we performed ChIP-seq experiments using anti-CASZ1, H3K**2**  Table S2
Genes (367): PTEN, CDCA7L, H2BC11, SMYD3, MYNN, MAML3, ADD3, KIAA1549, NABP1, C7orf33, FMN2, TUBGCP3, MTUS2, CNTN5, PACRG, CYYR1, PGRMC2, PARP12, NRSN1, FHIP1A, KIAA2012, NHS, RPH3A, SLC8A1, ADGRF1, DCLK1, CES5A, RAPGEF5, H4C8, BTRC, CLIP4, RBFOX2, BCKDHB, GPATCH4, PLXNA2, MRAP2, RPS6KA3, FAM91A1, ZNF704, CD180, DTNBP1, STAC, FGL1, TANC2, SSBP2, UBE2E1, LIMD2, ADGB, GPAM, CTNNB1, RAB28, ANKRD30BL, TGFB3, BMP7, EYA1, DGKI, SERP2, FAM133B, LIMCH1, MAP9, PROX2, HHLA2, ZNF717, SPARCL1, NUP42, TECTA, PROX1, ESRRB, TBC1D2B, IGFBP5, DDX18, COX7A2L, ROBO2, ICE1, CACNG1, PDE10A, TRIM55, ADRA2A, SMPD3, CLASP2, SORBS2, GPC5, TARBP1, OLIG3, CPNE3, TSHZ2, RAB3GAP2, SRRM4, MTR, FAM107B, SOX2, CREB3L2, LYNX1, TBX4, PRCC, TNFRSF19, AGO1, ICOS, TANC1, CIMIP6, LMBRD1, THSD7B, GPATCH2, TRPS1, PTCHD4, QDPR, SEMA6D, STK24, SERPINE2, TGM2, GMDS, TMOD1, VEZF1, TSN, ZNF618, CTNNA2, CNKSR3, CDH20, HAS2, GAP43, MC4R, CPB1, FNIP2, STRA8, LARS2, GMPR, CDK6, FGGY, TWIST1, SVIL, PPP2R1B, PDGFRA, MTCL1, TMEM100, KIF26B, OPRM1, ID2, SH3TC2, FOXC1, SPTSSA, CCSER2, SUGCT, CNTNAP5, TNRC18, CNTN4, CHD7, CBFA2T2, IL17RD, NIPSNAP3B, ART1, SACK1D, IMMP2L, SLC10A7, VIPR2, SSUH2, JDP2, RAG2, PBX3, ARSA, AGTR1, ITM2B, EOMES, PLD5, ISL1, C1orf21, PCLO, RAMP3, SPRY3, SLC35B4, ARHGAP22, NR1D2, NEBL, NBPF20, CADPS, BMPR1B, MTUS1, NXPH1, SNX3, ANK3, NR5A2, PLPPR4, SCAND3, STEAP1B, LPIN1, RASEF, APP, TMEM106B, PTPRM, TTC8, PAMR1, ICA1, EAPP, ASTN2, TBL1X, FRAS1, MYH10, UBE2U, LRRC8C, LUZP2, SLITRK6, PALLD, TENM4, PLB1, ST6GALNAC5, FOXP1, TACC2, ITPR1, POM121L12, APH1B, TES, NUFIP1, USH2A, FAM78B, CHRNA1, TRERF1, EPHB4, UBE2T, RBMS3, CAST, KLHL13, WDR45B, ZNF184, VLDLR, MBL2, ZNF608, ATP6V1G3, HK2, VAPB, XKR9, RAD51AP2, JARID2, TBC1D2, PDE4D, MAB21L2, HDAC9, FSTL4, ANKRD29, PSAT1, PRRT4, AFF3, PPIAL4F, NFASC, SOX14, DUSP6, EIF5B, CHRFAM7A, TPO, DGKB, PIK3R1, DPYSL3, BORA, HHAT, GRAPL, SUSD4, TOM1L1, C1orf87, DPP6, RUMY4, MYLIP, VAV3, IGFBPL1, SEMA3A, DENND1B, TNR, ZFPM2, SLC4A8, RNF187, CDC27, FRG2B, FAR2, PXDNL, ZNF462, SLC9C1, BDH1, DLC1, PRLHR, SDK1, THSD7A, RGS1, PDE3A, TPBGL, EFNA5, FOXB1, SNTB1, MSI2, IGF2BP3, PRICKLE2, POFUT3, ANKH, SHOX2, RIMS2, EGFR, YIPF5, MAP2, GALNT17, WDR74, RNF19B, BZW2, CTNNBL1, EPAS1, ZNF322, LMBR1, MIS18A, ETV1, LRMDA, ESRRG, GPR151, THBS2, CCSER1, CWH43, ELAVL4, ASAP1, CHRM2, BIRC3, NFIB, GFRA1, PSD3, CEP63, LDB2, DAOA, CCDC158, WNT5A, RORC, CGNL1, ERC2, CADM1, CREB5, POU3F2, ATOH1, CFAP126, MYH15, GSDME, KIZ, MAP10, CBLB, OMA1, CACNA2D1, SEM1, CCDC190, PPIAL4E, CDH11, SSH2, BNC2, TLE4, PHACTR1, NOTCH2, FBP2, COLQ, CNTN6, PWP1, TCF12, PI4K2A, GADD45A, TLX3, LRRN3, CCBE1, RAPGEF2, SEMA6A, PDZRN3, BICD1, MPDZ, PIK3CG, PHOX2A, AUTS2, BCL9L, ITGA9, ERLIN1

Column: 41419_2022_Article_5314.nxml--Gene
Caption: Beta-ActinCASZ1HTR3ANGFRTHGATA3HAND2ISL1PHOX2BTBX2
Genes (9): CASZ1, HAND2, TBX2, NGFR, PHOX2B, TH, ISL1, GATA3, HTR3A
